Paper: PMC5312642
Source: Rummagene, which extracts columns of genes from supplementary tables. Genes are given as human symbols even where the study used another organism, and not in the table's order.

Column: main.nxml--Gene_name
Caption: to corresponding changes in mRNA expression in a set of cancer-related genes (Table 5, **Table 6**)  Integrative analysis of DNA methylation and gene expression at 48 h of resveratrol exposureGPR110HIST1H3FHK2MMP9NEDD4NFIL3PSMD11RUNX2SH3KBP1ANKRD20A3MPHOSPH9PEG10SLC27A2SLIT3TMOD2TTI1XYLB
Genes (16): H3C7, NEDD4, SH3KBP1, MPHOSPH9, PEG10, PSMD11, HK2, XYLB, SLC27A2, ADGRF1, TMOD2, NFIL3, TTI1, MMP9, RUNX2, SLIT3
